Gene lists read by software from the paper's tables and supplementary files (Rummagene). Names were converted to human gene symbols, whatever the organism studied; row order is not kept.

Genes (8): ADA, ALB, CRP, PGR, SERPINE2, TCEA1, TENM1, TTR
Column: 12885_2024_12483_MOESM1_ESM.docx-3-Model_metric_and_variables_selected_top_30_n_13_descending_2; 12885_2024_12483_MOESM1_ESM.docx-4-Model_metric_and_variables_selected_top_30_n_13_descending_2

Paper: PMC11163779
